Source: Rummagene, which extracts columns of genes from supplementary tables. Genes are given as human symbols even where the study used another organism, and not in the table's order.

Genes (12): BMP2, COL1A1, FABP4, FGB, KRT6A, LPL, MBP, MYL11, SPIC, SPINK1, SREBF1, UXT
Column: IMT2-3-e254-s002.xlsx-S25-Unnamed_1

Paper: PMC11683475
